Paper: PMC9034463
Gene lists read by software from the paper's tables and supplementary files (Rummagene). Names were converted to human gene symbols, whatever the organism studied; row order is not kept.

Column: LSA-2021-01312_TableS3.xlsx-Table_S3-Unnamed_2
Genes (8): E2F1, E2F2, E2F7, GAPDH, MEF2C, MYF5, MYOD1, PAX7
